Source: Rummagene, which extracts columns of genes from supplementary tables. Genes are given as human symbols even where the study used another organism, and not in the table's order.

Genes (7): KRT17, KRT15, KRT4, KRT25, KRT10, KRT16, KRT20
Column: CRE2-1-32.nxml--Controls_K
Caption: obtained in RT‐PCR for GCF samples of healthy and patients were shown in Table **3**  RT‐PCR for detection of P. gingivalis in GCF samplesK4K8K10K11K15K16K17K20K25K30

Paper: PMC5839181
